Source: Rummagene, which extracts columns of genes from supplementary tables. Genes are given as human symbols even where the study used another organism, and not in the table's order.

Genes (7): ABCD1, ACLY, GGT5, MAOA, OLAH, PON1, THEM5
Column: fmolb-09-962435.nxml--FAM-related_genes
Caption: a prognostic risk score model was constructed based on the 7 selected FAM-related genes (**Table 1**)  Prognostic signature genes identified from the multivariate Cox regression analysisMAOAPON1OLAHABCD1THEM5GGT5ACLY

Paper: PMC9461144
